Paper: PMC13797713
Source: Rummagene, which extracts columns of genes from supplementary tables. Genes are given as human symbols even where the study used another organism, and not in the table's order.

Column: v1.xml-Table_3-Genetic_Abnormality
Genes (8): DNMT3A, IDH2, KDM6A, KMT2A, NPM1, NUP98, TET2, WT1

Column: v1.xml-Table_5-Marker
Genes (5): ANPEP, CD33, CD34, IL3RA, KIT
